Gene lists read by software from the paper's tables and supplementary files (Rummagene). Names were converted to human gene symbols, whatever the organism studied; row order is not kept.

Genes (5): CD22, CD19, TNFRSF8, TNFRSF17, CD33
Column: vaccines-09-01111.nxml--Target
Caption: two years, six novel ADC agents have been approved by FDA for anticancer indications. **Table 1**  Current indications and characteristics of FDA-approved ADCsCD33CD30HER2/ERB2CD22CD79bNectin 4Trop-2BCMACD19

Paper: PMC8538104
